Paper: PMC13568602
Gene lists read by software from the paper's tables and supplementary files (Rummagene). Names were converted to human gene symbols, whatever the organism studied; row order is not kept.

Column: v1.xml-Additional_Table_2-Gene
Genes (10): CHAT, ISL1, MAP2, MNX1, NANOG, NEFH, PAX6, RBFOX3, SLC18A3, SOX2

Column: v1.xml-Additional_Table_3-Genes
Genes (274): ABAT, ABLIM1, ACADM, ACSL3, ACTB, ACTR1B, ADPRS, ADRM1, AFAP1, AIFM1, AKAP8L, AKR1C1, ALDH16A1, ALDH1A2, ALDH1B1, ALDH5A1, AMER2, ANKRD17, APOO, APRT, ARID3B, ARL8B, ARPC5L, ASMTL, ATAD1, ATP5MJ, BCAP31, BLVRA, BRSK1, C5orf24, CBX4, CCDC43, CCDC88A, CCT4, CCT6B, CCT7, CD99, CDC34, CDK5, CDK6, CDKN1A, CENPV, CFL2, CHERP, CHMP2A, CKAP4, CLIC1, CLTA, CLTB, CNTNAP1, COA3, COL1A2, COPS2, COPS3, CORO1A, CORO1C, CPNE3, CRACD, CRTC1, CRYZ, CSRP2, CTNNBL1, CYB5B, CYFIP1, DCTN6, DDRGK1, DDX6, DGUOK, DNAJA1, DPYSL2, DVL2, ECHS1, ECI1, EDF1, EFNB1, EFTUD2, EHMT1, EIF2A, EIF2S2, EIF2S3, EIF3D, EIF3K, EIF3M, ELAVL2, EMC10, ENY2, EPB41L2, EPB41L3, ERMP1, ERP29, ETFA, EZR, FABP7, FAHD2A, FERMT2, FIP1L1, FOXP1, FTSJ3, GADD45GIP1, GANAB, GCN1, GCSH, GFUS, GIGYF2, GLB1, GLIPR2, GLRX3, GNA13, GNAI3, GPSM1, GRPEL1, GRSF1, GSTO1, H2BC26, HARS1, HDGF, HIF1AN, HNRNPF, HSDL2, IDI1, IER3IP1, IGBP1, ILKAP, IPO7, IST1, ITGAV, KATNAL1, KGD4, KIDINS220, KPNA3, KRT18, KYAT3, LAMC1, LAP3, LBH, LIG3, LMAN2, LMNA, LSM12, LSM2, LYPLA1, MAGED2, MAPRE2, MAPT, MCM5, MICAL1, MKKS, MLLT11, MPP2, MPRIP, MRPL17, MRPL23, MRPL45, MRPS23, MRPS31, MTHFD2, MTMR9, MYH9, NANS, NCAM1, NCOA5, NCSTN, NDUFB4, NDUFB9, NELFB, NIPSNAP1, NME2, NMT1, NSDHL, NUFIP2, NUP153, OLA1, PA2G4, PCDHGB6, PCNA, PDCD6IP, PDHX, PDIA3, PDLIM5, PDLIM7, PEBP1, PFDN4, PGD, PGRMC2, PHACTR4, PHC2, PHLDB1, PHYHIPL, PLBD2, PLRG1, POGZ, POLR1D, POLR2A, PON2, PPCS, PPID, PPIF, PPP1R12A, PPP1R9B, PRMT1, PSAP, PSEN1, PSIP1, PSMD12, PTPN11, QTRT1, RAB21, RAB35, RALY, RAP1A, RBM25, RPS10, RPS14, RRP1, RTCB, RTL8C, SCAF8, SCCPDH, SCD5, SCG2, SCLY, SCYL1, SDHA, SEC24A, SEC61A1, SF3A3, SLC25A24, SLC3A2, SLC7A5, SMPD1, SNRNP27, SNRPB2, SNX6, SPCS2, SPCS3, SRP68, SRRM1, SSBP1, STAU2, STRN, STRN4, SUGT1, SUPT6H, SYMPK, TF, TFCP2, TMEM109, TMEM43, TMPO, TOLLIP, TOMM22, TPD52, TPM1, TPT1, TRMT10C, TRMT112, TUBB6, TUFM, UBAP2, UBE2D3, UBTF, UBXN1, UFD1, UFM1, UGDH, UPF2, UTP18, VGF, VPS26B, WNK2, XRCC1, ZCCHC3, ZMYND8, ZNF185

Column: v1.xml-Additional_Table_4-Genes
Genes (114): AFAP1, AGPAT1, AKR1C1, ALDH1B1, ALDH5A1, ATAD1, ATP5MJ, ATP6V1F, BCAP31, BID, CAPZA2, CBX4, CCDC43, CCT6B, CDC34, CDK6, CFAP20, CIAO2B, CLTA, COX6C, CRYZ, CSTF2T, DNAJB1, EHMT1, EIF2A, EIF2S2, EIF4G3, ELAVL2, EPB41L2, EPB41L3, ERMP1, FABP7, FAM50A, FKBP9, FOXP1, FTSJ3, GGCT, GLIPR2, GLS, GMDS, GORASP2, GRB2, GSTO1, GSTZ1, HSDL2, IDI1, IPO7, ITGAV, KCMF1, KIDINS220, KMT2B, KYAT3, LMAN2, LRRC59, LSAMP, MPP2, MPRIP, MRPL45, MRPS23, MRPS31, MRPS7, MTMR9, MYEF2, MYH10, NCBP3, NCSTN, NECTIN2, NIPSNAP1, NSDHL, NUCB2, NUDT5, NUP153, OPTN, PCDHGB6, PCYOX1L, PDHX, PDLIM5, PHC2, PLCD1, POLR2A, PPIF, PPP1R9B, PSAP, PSIP1, PSMD12, QTRT1, RAPH1, RHOB, RUFY3, SART1, SCAMP4, SEC24A, SEC61A1, SHF, SMPD1, SNX3, SNX6, SPECC1L, SREK1, STAMBP, TALDO1, TEX10, TFCP2, THOC1, TMEM123, TUBB6, UBAP2, UMPS, UPF2, WNK1, WNK2, ZCCHC3, ZMYND8, ZNF185
